Paper: PMC11926326
Gene lists read by software from the paper's tables and supplementary files (Rummagene). Names were converted to human gene symbols, whatever the organism studied; row order is not kept.

Column: 12672_2025_Article_2116.nxml-Table_1-Tangeretin
Genes (20): EGFR, TNF, AURKB, KIT, CYP1A2, MCL1, ALOX5, HMOX1, VEGFA, CYP1A1, NQO1, NFE2L2, ACHE, ABCG2, MMP2, CDK1, CXCR1, CYP3A4, PTGS2, PLK1

Column: 12672_2025_Article_2116.nxml-Table_1-Nobiletin
Genes (20): ABCG2, PTGS2, KIT, MCL1, BCL2L1, NEK2, MMP2, EGFR, CCNA2, ACHE, CDK1, CCNE1, DEPDC1, HMOX1, DDIT3, AURKB, TNFSF10, TNF, CENPE, PLK1

Column: 12672_2025_Article_2116.nxml-Table_1-Sinensetin
Genes (20): ABCG2, PLK1, CYP1A2, ACHE, CYP1A1, ESR1, KIT, ARNT, DRD4, MMP2, PTGS2, CYP3A4, MAOA, ALOX5, CDK1, MAOB, CYP2C9, EGFR, BCL2L1, VEGFA

Column: 12672_2025_Article_2116.nxml-Table_1-Naringenin
Genes (20): KIT, SPP1, CYP3A4, BCL2L1, TNF, NFE2L2, SERPINE1, CYP1A1, NQO1, SNAI2, ABCG2, HMOX1, MMP2, ESR1, CYP2C9, PPARG, VEGFA, PTGS2, EGFR, ALB

Column: 12672_2025_Article_2116.nxml-Table_1-Hesperidin
Genes (20): RETN, PPARGC1A, IGFBP3, PTGS2, ICAM1, VCAM1, PTEN, ESR1, EGFR, TNF, MYC, VEGFA, NFE2L2, ABCG2, FN1, PTPN1, ALB, HMOX1, PPARG, NQO1

Column: 12672_2025_Article_2116.nxml-Table_1-Hesperetin
Genes (19): SERPINE1, HMOX1, CCL5, PTGS1, NFE2L2, ESR1, NQO1, CYP2C9, RETN, ABCG2, PTGS2, MYC, MMP2, VEGFA, PTEN, CYP1A1, PPARG, CYP1A2, TNF

Column: 12672_2025_2116_MOESM1_ESM.xlsx-Table_S1-Unnamed_3
Genes (163): NQO1, CA1, TUBB1, CYP1A1, ST6GAL1, CYP1A2, ANTXR2, AGPAT2, ELAVL3, GABRA3, SIGMAR1, MAOB, RELA, ADORA3, ROS1, GSR, APP, CXCR1, IL1B, PIM1, MAP2, CA9, NEK2, IL10, CA12, CA7, NOX4, MAOA, HNF4A, CAMK2B, PIK3R1, KEAP1, ESR2, PIK3CG, PKM, NR4A2, CARM1, CAPN1, AKR1A1, IGF1R, IKBKB, CBS, TNKS2, IL2, AKR1C2, KIT, PTK2, CASP3, IL6, ARG1, EEF1A1, ABCG2, ADORA1, NOS3, NUAK1, AURKB, TRIM24, CDK1, VEGFA, DRD4, EDNRB, HSD17B2, FEN1, AKR1C4, AHR, NFE2L2, ALK, GRIN1, PYGL, AKR1C1, RCE1, SLC16A3, ACVR1B, CREB1, KLK7, KCND3, BMP4, MET, OPRD1, MMP3, CYBB, PGF, ADORA2A, NTRK2, MMP13, AR, CYP1B1, GLO1, OPRM1, PFKFB3, HSD17B1, ALOX12, GRK6, NOS2, EEF1A2, INSR, PTGS2, MCL1, CA3, PLG, TNF, MPO, PMM2, CA2, TYR, BMPR1A, NPBWR1, AKR1B1, MMP9, PRKAB1, FLT3, TGM3, ACHE, RARB, SRC, CSNK2A1, CASP8, AGTR1, CHRNA4, ESRRA, CA13, CYP19A1, CBR1, APEX1, PKN1, MPG, BACE1, GSK3B, HMOX1, TTR, STAR, CYP3A4, CALM1, CAT, PTPRS, CASP9, PRKDC, ODC1, ABCC1, EGFR, ERCC5, TOP1, KCNA3, TNKS, XDH, ALOX5, ABCB1, AMY1A, RAD51, GPR35, SYK, C1R, AKR1B10, TERT, PLK1, NEK6, CYB5A, DAPK1, MMP2, F2, KDR, MMP16, PARP1

Column: 12672_2025_2116_MOESM1_ESM.xlsx-Table_S2-Unnamed_2
Genes (179): ROS1, ADORA1, AKR1B1, PARP1, AURKB, APP, AKT1, ARG1, MET, MCM5, PFKFB3, BIRC3, MCM6, SYK, PSMD8, HSD17B2, ADORA3, CASP3, IL1B, CYP19A1, CBS, BCL2L1, PDE4D, ALOX5, XDH, ORC2, CALM1, FSHR, MMP13, DEPDC1, NEK6, F2, GPT, MAD2L1, TERT, CA7, BUB1B, CSNK2A1, CCND2, CYP1A1, IKBKB, EGFR, SRC, RIPK1, HMOX1, INSR, PTK2, RET, TOP2A, TNFSF10, PKN1, RAD51, TNF, CDC6, PDE4A, AHR, CCNE2, MAOA, ALK, NDC80, MCL1, CA3, MMP9, MAPT, TNKS, CA1, GRK6, TUBB1, FADD, NOX4, MMP2, KDR, MMP12, AKR1C3, ABCG2, E2F8, CDKN1B, CREB1, ESR2, CA13, IL6, TYR, TNKS2, ANAPC5, H1-5, ST6GAL1, MCM2, DDIT3, CA6, BAX, PLG, CASP8, GRIN1, CASP6, DRD4, PDGFRB, MYLK, PLA2G2A, CA2, CAMK2B, CCNB1, KIF11, PIM1, FOS, PGF, AKR1C2, KCND3, CDK6, MMP3, GSK3B, AKR1B10, TNFRSF10A, CYP1A2, KIT, IGF1R, OPRM1, GRIN2B, AXL, ANTXR2, CDK1, CENPE, CCNA2, AKR1A1, RELA, OPRD1, CYP1B1, ASNS, BID, CASP9, CA4, BRD9, CDK2, ABCB1, AVPR2, CA9, AKR1C1, BACE1, BCL2, CHRNA4, ACHE, MPG, CCND1, APEX1, TNFRSF10B, NOS3, MCM4, PYGL, PTGS2, CASP10, TLR4, CCNE1, ALPL, ABCC1, NEK2, SCN3A, GPR35, PDE4B, ORC3, ADORA2A, NOS2, TOP1, CDK4, GABRA1, AKR1C4, GRIN2A, GUSB, FLT3, JUNB, CA14, PTPRS, CA12, ODC1, PIK3CG, TNFRSF1A, AMY1A, PLK1, GLO1, MAP2, PIN1

Column: 12672_2025_2116_MOESM1_ESM.xlsx-Table_S3-Unnamed_2
Genes (169): CARM1, KIT, PDGFRB, ACHE, ABCC1, CDKN1A, AXL, ATM, MMP12, CSNK2A1, ADORA1, NOS2, NQO2, BCL2L1, GRIN2A, TP53, FSHR, GRIN1, TERT, PIK3CA, MAP2, CYP1A2, SLC10A2, ARG1, TYR, DRD4, TNKS2, CDK1, SLCO1B1, EPAS1, PDE4A, TP53BP2, CA4, MAOB, CREB1, CA1, KDR, PTPN11, APP, TNKS, RELA, MMP2, PDE4B, XDH, CDK2, PLCG1, KDM4E, CA2, KDM1B, UGT1A1, GAB1, ANTXR2, PLG, BACE1, AKR1C4, NAT2, CBR1, PTGS2, CYP1B1, FLT3, PARP1, CA13, AR, CXCR1, CA6, TTR, ERAP1, TOP2A, CYP1A1, CA9, PTK2, EP300, VEGFC, CFTR, MAOA, TLR4, EPHX1, OPRM1, ESR1, ALK, PIM1, PIN1, SCN3A, HSD17B2, OPRD1, SRC, NRP2, ALOX5, AURKB, CALM1, PFKFB3, PTPRS, HIF1A, GRK6, ALOX12, MMP9, KCND3, CYP3A4, SYK, CHRNA4, INSR, ODC1, FGFR2, ABCB1, TUBB2B, EGFR, PLK1, NRP1, PIK3CG, ALPL, AKR1C2, PIK3R1, MET, CA3, AKR1A1, FLT1, APEX1, RAD51, NOX4, AKR1B1, ELAVL3, VEGFB, CA12, HSD17B1, BMP4, AKR1B10, PXN, CYP2C9, ROS1, AHRR, F2, MAPK1, CD38, BRD9, MMP13, MDM2, AMY1A, CBS, CAMK2B, TOP1, CYP19A1, MDM4, IL2, MPO, SEMA3A, ESR2, ARNT, ST6GAL1, ABCG2, IRS1, PGF, FLT4, CA7, GSK3B, TUBB1, PLA2G2A, VEGFA, ADORA3, CREBBP, AHR, ADORA2A, GLO1, IGF1R, COMT, CHEK2, AKR1C1, NEK2, NAE1, LCK

Column: 12672_2025_2116_MOESM1_ESM.xlsx-Table_S4-Unnamed_2
Genes (217): CSF3, TAS2R31, CA5A, PPARGC1A, IL33, NFE2L2, IL2, NMUR2, LEPR, AKT1, ESR1, CAT, CYP19A1, JUN, ACHE, CASP9, FN1, SLC5A1, PCNA, ECE1, CHIA, HMOX1, NOX4, HMGCR, CA3, TDP1, CA13, PARP1, ABCC1, AHR, ABCB1, EIF4A1, MYC, ORM1, CASP6, RETN, MAG, CYCS, PDE5A, HRH1, EPHX2, CYP2C9, ADORA2A, FASN, TP53, CA6, DUSP3, G6PD, KLK2, DHFR, HSD17B1, JAK1, IL6, MAPK3, CYP1B1, P4HB, MMP8, PTGS1, MGMT, ADORA2B, CDKN1A, MMP9, TYR, ALB, MAOB, BAX, SLC28A3, MAPT, ODC1, SGPP2, TNC, CA5B, ADORA1, PTPN1, PGF, CD22, ATIC, NR1I2, IL1A, CASP8, KLK1, KDM5B, NQO1, DNMT1, ALDH1B1, GPT, CA14, STAT1, KDM4D, NOS2, CYP2E1, AGTR1, LPL, SLC2A4, TFEB, FABP4, IFNG, FPGS, CASP7, KDM4C, RELA, NFKB1, CA12, SLC28A2, MME, XDH, SPHK1, PPARG, LARS1, CA2, PPP1CA, SLC16A1, CA4, UTRN, IGFBP3, CEBPA, TNFRSF25, ERAP1, KDM3A, TYMS, CASP2, AFP, ALDH1A2, SLC29A1, HAVCR1, BMP2, PIK3R1, IL1B, MAPK8, GSR, ABCC5, CCND1, EGFR, IMPDH1, TNF, SLCO2B1, SLC2A2, CA1, MPO, LEP, CXCL1, PTEN, BCL2, CBS, SLC5A2, CBR1, SOX18, CA7, MMP13, TACR2, CYP1A1, CYP2C19, MMP7, PIK3CA, FGF2, MMP12, GAA, HRAS, SIRT6, LGALS7, F7, HSD3B1, TERT, ADIPOQ, LGALS1, CCL2, SLC5A4, ESR2, SHBG, TGFB1, ACTA2, TRADD, VCAM1, HP, ABCC4, GCK, CDK4, CCL5, PNLIP, VARS1, SOD1, ST3GAL3, MAPK1, POR, ITGAL, PGD, ADORA3, CYB5A, TAS1R2, PTGS2, SIRT1, CDKN1B, CCL3, TAS1R3, ACE, ICAM1, IL4, CASP3, VEGFA, TRPM3, CASP1, FOLH1, MMP14, CXCL8, INSR, CDK2, ABCG2, CYP1A2, SRD5A1, AMY2A, IL10, MAPK9, CA9, SOD2, COL1A1, F2, FABP9

Column: 12672_2025_2116_MOESM1_ESM.xlsx-Table_S5-Unnamed_2
Genes (175): SIRT6, PARP1, FFAR1, JAK1, ABCC1, SLC5A2, MAPK1, BACE1, SOD1, G6PD, CASP3, PGAM1, SERPINE1, GUSB, STK17B, NFE2L2, SLC16A1, MMP2, KLK2, CYCS, ELAVL3, MMP8, PIM2, ABCG2, BAX, FABP4, TAS2R31, CYP1B1, POR, CYP2C9, KDR, SHBG, PLAA, GSR, DYRK1A, MAPK8, GRM2, EDNRA, ADIPOQ, TOP1, DPP4, TUBB1, MPO, CES2, CYB5A, APP, DUSP3, CDK2, CBS, ERN1, CA4, RETN, CCND1, CA12, FUT4, MMP3, CA2, ALPL, ESR1, CYP2E1, HSD17B2, PNLIP, RET, COL1A1, AHR, CYP1A1, ADCY5, RELA, NOX4, PTGS1, CSF3, NR1I2, EZR, PPARG, SOX18, PGF, PTEN, ABCC5, PDPK1, ST3GAL3, IL6, PTPN1, IL1B, SOD2, CES1, CCL5, IL1A, GSK3B, STAT1, ABCC2, TERT, TNF, POLB, IARS1, ACTA2, MMP14, KLK1, MET, PGD, ALPG, CDK4, DNMT1, FGFR1, IFNG, VEGFA, CBR1, IGF1R, DNM1, CA6, PIM3, CA9, PLA2G1B, NTRK1, SRC, HSD17B1, ODC1, CA13, CA3, KCND3, RXRA, TRPM3, ADORA1, ABCC4, CA5B, PLG, AKR1B1, CDKN1B, NOS2, CHRNA7, TGFB1, CYP2C19, MMP9, MYC, CEBPA, CYP19A1, CYP1A2, SLCO2B1, UTRN, BCHE, LPL, TNKS, HMOX1, BCL2, AKR1C3, CA5A, PIM1, MPI, TP53, KIT, MAOB, AURKA, ACHE, MAPK3, AKT1, ABCB1, PCNA, CCL2, CA7, GRM5, FUT7, NQO1, LCK, PLA2G5, PLA2G10, CAT, XDH, ESR2, CDKN1A, ADORA3, MMP13, CA1, TNKS2, MMP12, PTGS2, ALOX12

Column: 12672_2025_2116_MOESM1_ESM.xlsx-Table_S6-Unnamed_2
Genes (223): BCL2L1, SULT1A1, INSR, SPP1, CA4, CA13, IGFBP3, PGAM1, NOS2, TAS2R31, AQP1, ELAVL3, EGFR, GSTZ1, PGF, CTSL, PNLIP, HSD17B2, CXCL8, PPARD, ESRRB, PGD, CYP2C9, SLCO1B3, VEGFA, MAOA, GRM5, DHRS12, ABCB1, SLC16A1, APAF1, FUT7, UGT1A9, TRPM3, ABCC1, GPX7, OPRD1, CES1, TNF, SYK, UCP1, AFP, SNAI2, CASP3, CBR1, PRKCB, CYP1A1, ALOX12, AKT1, EDNRA, UGT2B15, CA6, MMP2, CA5B, RELA, SNAI1, TGFB1, LRRC27, UGT1A1, PLA2G1B, PROM1, CDK4, BAX, CCND1, MAOB, ESR1, GSR, VCAM1, CYP1B1, PTGER3, PARP1, PRKCG, AKR1C1, PTPN1, ABCC4, PPARG, MMP12, SLC2A1, AURKA, SOD1, FGFR1, SOX2, PTGS1, ESR2, MMP3, GPX5, SOD2, MAPK9, PIK3CA, ADORA1, CTSD, GPX2, CA12, NFE2L2, SHBG, POLB, SLC2A4, PRKCA, UGT1A10, ARHGDIA, G6PD, CASP9, ALPL, GPX3, BAK1, KIT, ODC1, CCL2, CA9, SI, PLA2G5, NFKBIA, HSD17B14, TPO, CA2, SLC5A1, CYP2C19, CYP2E1, HMOX1, CYP19A1, AHR, NQO2, MAPK8, CYP1A2, KCNH2, FUT4, RXRA, NR1I2, PGR, CASP7, ADORA3, MMP9, PLA2G10, GCLM, DYRK1A, NOX4, AKR1B1, VCP, BCHE, YWHAG, CA3, ADCY5, ST3GAL3, RPTOR, MMP13, SERPINE1, SLC5A2, F3, CA5A, ABCG2, SLCO2B1, BACE1, HAVCR1, PON1, PRDX1, PLA2G2A, ERN1, ARNT, WEE1, UGT1A7, IL6, AKR1C3, KLK2, CDKN1A, CFTR, SOCS3, CHRNA7, PIK3CB, PTGER1, STAT3, MET, MAP3K5, TP53, NQO1, NME1, CPT1A, PTGS2, IGF1R, GCLC, GPX1, MAPK3, DYRK1B, MAPK1, PPARA, GPER1, SIRT2, PSEN2, ACHE, BCL2, ABCC5, GPT, CAT, SULT1A3, UGT1A8, CA1, CES2, ALB, ACTA2, PTGER4, CYCS, ESRRA, HSD17B1, KDR, KLK1, LPO, CCNE1, PDK4, SLCO1B1, CLK1, CYP3A4, SNCA, NANOG, NFKBIL1, LCK, CA7, PTGER2, ACAT1, CBS, SRC, VKORC1, HNF4A, AQP5, APP

Column: 12672_2025_2116_MOESM1_ESM.xlsx-Table_S8-Unnamed_2
Genes (42): ALOX5, CYP1A1, NFE2L2, ANTXR2, ABCG2, HMOX1, AURKB, MMP2, ACVR1B, MAOB, PYGL, INSR, EGFR, GRK6, DRD4, MAOA, TTR, MCL1, CBS, CYP3A4, NEK6, ALK, PTGS2, NEK2, FLT3, VEGFA, ACHE, CA2, TNF, TNKS, PKN1, CYP1A2, AKR1C1, NQO1, NR4A2, KIT, CDK1, PLK1, KLK7, CXCR1, GRIN1, MAP2

Column: 12672_2025_2116_MOESM1_ESM.xlsx-Table_S9-Unnamed_2
Genes (49): ALK, BCL2, CBS, GRK6, ALOX5, MYLK, ASNS, CA4, PYGL, NEK2, FLT3, MAP2, TNF, BCL2L1, CYP1A2, PKN1, HMOX1, MMP2, TNFSF10, NEK6, GRIN1, GRIN2B, TNKS, CDK1, PDE4B, CA6, GUSB, AKR1C1, ACHE, DDIT3, INSR, KIT, MAOA, CYP1A1, DEPDC1, ANTXR2, CCNE1, ABCG2, DRD4, CENPE, CA2, PTGS2, TNFRSF10A, PLK1, AURKB, PDE4D, EGFR, MCL1, CCNA2

Column: 12672_2025_2116_MOESM1_ESM.xlsx-Table_S10-Unnamed_2
Genes (43): MAP2, ARNT, BCL2L1, CA2, ESR1, PDE4B, CA4, CBS, TUBB2B, NRP2, FLT3, MMP2, TTR, CYP2C9, ALK, DRD4, ALOX5, CYP1A2, MAOB, AKR1C1, ACHE, KIT, MAOA, PTGS2, GRK6, ABCG2, NEK2, VEGFA, PLK1, AURKB, GRIN1, ANTXR2, CYP3A4, INSR, CXCR1, CDK1, ERAP1, EGFR, EPAS1, CA6, CYP1A1, FGFR2, TNKS

Column: 12672_2025_2116_MOESM1_ESM.xlsx-Table_S11-Unnamed_2
Genes (56): PTGS1, CA4, TRPM3, VEGFA, KLK2, CA6, CYP2E1, ICAM1, EGFR, CASP2, PPARGC1A, PTEN, MGMT, TNC, GCK, BCL2, CBS, SLC28A3, MYC, HRH1, TNF, NFE2L2, FOLH1, NQO1, MAOB, ALB, PGD, ABCG2, FN1, PPARG, FABP4, INSR, IGFBP3, JAK1, CA5B, VCAM1, CYP1A1, DHFR, ESR1, LGALS1, HMOX1, TNFRSF25, TFEB, ACHE, PDE5A, CYP2C9, CA2, LPL, PTGS2, ERAP1, CCL5, RETN, KDM4C, MMP8, CYP1A2, PTPN1

Column: 12672_2025_2116_MOESM1_ESM.xlsx-Table_S12-Unnamed_2
Genes (41): KIT, PTGS2, PTEN, HMOX1, NQO1, MMP2, RETN, ABCG2, CA2, PTPN1, LPL, FABP4, CYP2E1, BCL2, PLA2G5, NFE2L2, CYP2C9, CA4, JAK1, CBS, CA6, CYP1A1, PGD, ESR1, TNF, MAOB, ERN1, SERPINE1, CYP1A2, CCL5, PPARG, PTGS1, MYC, GUSB, KLK2, CA5B, VEGFA, TNKS, TRPM3, MMP8, ACHE

Column: 12672_2025_2116_MOESM1_ESM.xlsx-Table_S13-Unnamed_2
Genes (54): CA6, UGT2B15, CBS, CYP2E1, KIT, PRKCA, NFE2L2, PGD, CA4, CYP2C9, CCNE1, PTGS1, NANOG, ABCG2, CYP1A1, PLA2G5, SERPINE1, MMP2, GPER1, LPO, IGFBP3, ACHE, TRPM3, BCL2, NQO1, VCAM1, CA5B, SPP1, SNAI2, CA2, SOX2, BCL2L1, PTGER3, EGFR, TNF, ESR1, MAOA, GPX7, PTGS2, PPARG, VEGFA, INSR, MAOB, KLK2, ALB, ERN1, ARNT, AQP1, CYP1A2, PTPN1, HMOX1, CYP3A4, KCNH2, AKR1C1
